Paper: PMC2795899
Gene lists read by software from the paper's tables and supplementary files (Rummagene). Names were converted to human gene symbols, whatever the organism studied; row order is not kept.

Column: 1753-6561-3-S7-S126.nxml--Gene_symbol
Caption: chromosome 6 are excluded from Table 2, and they are shown separately in Table **3**  Top-ranked genes associated with RA on chromosome 6HLA-DRB1HLA-DRABTNL2HLA-DQB1HLA-DQA2HLA-DQA1C6orf10LOC401252HLA-DOB
Genes (8): BTNL2, HLA-DOB, HLA-DQA1, HLA-DQA2, HLA-DQB1, HLA-DRA, HLA-DRB1, TSBP1
